Source: Rummagene, which extracts columns of genes from supplementary tables. Genes are given as human symbols even where the study used another organism, and not in the table's order.

Genes (252): AAMDC ACAD10 ACADM ACAT1 ACSF2 ACTN1 ACTN4 ACYP2 ADD3 ADI1 ADK ADPRHL1 AGL ALAD ALDH5A1 ANXA5 ANXA6 AP2A1 APOA1 APOA4 APOD ARF4 ARHGAP1 ARL6IP5 ARPC2 ARPC4 ARPC5 ASPN ATP5PB ATP5PD ATPAF2 BANF1 BCAP29 BLVRA BSG C8orf34 CALR CANX CAP1 CAPZA2 CASQ2 CAST CAT CAVIN4 CBR1 CBR4 CD59 CDH13 CDK5RAP2 CDK5RAP3 CEP192 CFH CHCHD2 CISD1 CKMT2 CLIC4 CLU CNDP2 COL14A1 COL6A6 COQ5 COQ7 COX7A2L CP CRYZ CSTB CTSB CTSZ CZIB DBI DDT DDX1 DGLUCY DLST DNAH6 DNPH1 DPP10 DROSHA DSG2 DSTN ECI2 EHD4 EIF5A ENO1 ENTPD4 EPDR1 ETFDH FAHD1 FKBP2 FSIP2 GCSH GDI2 GLO1 GOT2 GPNMB GPX3 GRPEL1 GSR GSS GSTP1 GSTT2 GSTT2B GYG1 H1-3 HAGH HDHD2 HHATL HIBADH HIBCH HINT1 HSD17B4 HSPG2 IDH2 IDH3A ILK IMPA1 IQGAP1 ISOC1 ITGA7 ITIH2 ITIH4 IVD LAMB1 LGALS1 LHPP LIMS1 LONP1 LRPPRC LYZ MAP1B MCCC1 ME1 MFN2 MIF MKRN2 MTHFD1 MXRA7 MYBPHL MYH11 MYL12A MYL4 MYOZ2 NARS1 NDUFA10 NDUFA12 NDUFA9 NDUFAB1 NDUFC2 NDUFS2 NDUFS5 NDUFV3 NIPSNAP1 NIPSNAP3A NME1 NNT NPPA NUBPL OGN PACSIN2 PARK7 PARP14 PARVA PATJ PCCB PCDH15 PCMT1 PDHB PDHX PDLIM3 PEPD PFKL PGAM1 PGM2 PGRMC2 PI16 PLXDC2 PNPO PON1 PPA1 PPA2 PPIA PPP1CB PPP1R7 PPP2R1A PPT1 PRDM5 PRKAR1A PRKAR2B PSMA3 PSMA4 PSMB1 RAB2A RAP1A RCN1 RPAP1 RPL13 RPL9 RPN1 RPS20 RPS23 RPS24 RPS28 RPS3 RPS8 RPS9 RPSA RSU1 RTN4 SAMM50 SCARB2 SCRN2 SDHA SELENBP1 SEPTIN2 SERPINC1 SH3BGRL3 SIRT3 SIRT5 SOD3 SORD SPHKAP SRI STOM STOML1 SUCLA2 SULT1A2 SUOX TBC1D4 TBCA TBCB TFAM TFG TIMCC TIMP3 TMEM126A TMT1B UBR4 UBXN6 UGGT1 UQCRH USO1 VAMP3 VAPB VPS13A VPS29 VTN XIRP2 XRCC5 YBX3 YWHAB YWHAQ YWHAZ
Column: 41467_2022_27953_MOESM4_ESM.xlsx-FigS3ci_GTEx_eQTL_AFHRI_pQTL-Ensembl_gene_ID

Genes (25): ACADM AGL ARPC5 ATP5PB CAP1 CASQ2 CFH CLIC4 CRYZ CZIB HSPG2 MFN2 MYBPHL NDUFS2 NDUFS5 NPPA PATJ PPT1 RAP1A RPS8 SELENBP1 SERPINC1 SH3BGRL3 UBR4 UQCRH
Column: 41467_2022_27953_MOESM4_ESM.xlsx-FigS3cii_AFHRI_pQTL_GTEx_eQTL-Gene; 41467_2022_27953_MOESM4_ESM.xlsx-FigS3cii_AFHRI_pQTL_GTEx_eQTL-Ensembl_gene_ID

Genes (1313): A1BG A2M AAMDC ABCC9 ABHD10 ABHD11 ABHD14B ABI3BP ABL2 ABLIM1 ACAA2 ACAD10 ACADM ACADS ACADSB ACADVL ACAT1 ACO1 ACO2 ACOT13 ACOT2 ACP1 ACSBG2 ACSF2 ACSL1 ACTG1 ACTN1 ACTN2 ACTN4 ACTR1B ACTR2 ACTR3 ACYP2 ADA ADD1 ADD3 ADH1B ADH5 ADI1 ADIPOQ ADIRF ADK ADPRHL1 AFG3L2 AFM AGL AGRN AGT AHCY AHNAK AHSG AIFM1 AK1 AK3 AK4 AKAP12 AKR1A1 AKR1B1 AKR1C3 AKR7A2 ALAD ALB ALDH1A1 ALDH2 ALDH5A1 ALDH6A1 ALDH7A1 ALDH9A1 ALDOA ALDOC ALYREF AMBP ANAPC5 ANK2 ANK3 ANKRD1 ANKS6 ANP32B ANXA1 ANXA11 ANXA2 ANXA3 ANXA4 ANXA5 ANXA6 ANXA7 AOC3 AP2A1 APCS API5 APOA1 APOA2 APOA4 APOBEC2 APOC1 APOC3 APOD APOE APOH APOO APOOL AQP1 ARF1 ARF4 ARHGAP1 ARHGAP12 ARHGAP26 ARHGDIA ARHGDIB ARID4A ARL1 ARL6IP5 ARL8B ARPC2 ARPC3 ARPC5 ARPC5L ASAH1 ASCC3 ASPN ATAD1 ATL3 ATP1A1 ATP1A3 ATP1B1 ATP2A2 ATP2B4 ATP5F1A ATP5F1B ATP5F1C ATP5F1D ATP5IF1 ATP5ME ATP5MG ATP5PB ATP5PD ATP5PF ATP5PO ATP6V0C ATPAF2 AZGP1 B2M BAG3 BANF1 BASP1 BCAM BCAP29 BCAP31 BCAS1 BCAT2 BCKDHA BCL11B BDH1 BFSP2 BGN BLVRA BLVRB BMP10 BPGM BSG BTF3 BTN1A1 C1QB C1QBP C1QC C1R C2 C3 C4BPA C4orf50 C5 C6 C7 C8A C8B C8G C8orf34 C9 CA1 CA2 CA3 CACNA2D1 CACTIN CALD1 CALM1 CALR CAMK2D CAND1 CANX CAP1 CAP2 CAPN1 CAPN2 CAPNS1 CAPRIN1 CAPRIN2 CAPZA1 CAPZA2 CAPZB CASP12 CASQ2 CAST CAT CAV1 CAVIN1 CAVIN2 CAVIN3 CAVIN4 CBR1 CCDC8 CCT2 CCT3 CCT4 CCT5 CCT6A CCT7 CCT8 CD109 CD34 CD36 CD44 CD59 CD63 CD81 CD93 CDC37 CDC42 CDC5L CDH13 CDH2 CDIPT CDK5RAP2 CDK5RAP3 CDS2 CDV3 CEP192 CEP70 CES1 CETN2 CFB CFH CFI CFL1 CFL2 CHCHD2 CHCHD3 CHD6 CHMP4B CIRBP CISD1 CKAP4 CKB CKM CKMT2 CLCC1 CLEC20A CLEC3B CLIC1 CLIC4 CLTB CLTC CMPK1 CNDP2 CNN1 CNN3 CNPY2 COA4 COL15A1 COL18A1 COL1A1 COL1A2 COL4A1 COL4A2 COL5A3 COL6A1 COL6A2 COL6A3 COL6A6 COL8A1 COPE COPS2 COQ3 COQ5 COQ6 COQ7 COQ9 CORO1B COTL1 COX4I1 COX5A COX5B COX6C COX7A1 COX7A2 COX7A2L COXFA4 CP CPA3 CPNE6 CPT2 CRAT CRIP2 CRK CRYAB CRYM CRYZ CS CSDC2 CSRP1 CSRP3 CSTB CTNNA1 CTNNB1 CTSB CTSD CTSG CTSZ CUTA CYB5A CYB5B CYB5R1 CYB5R3 CYC1 CYCS CYGB CZIB DAG1 DAZAP1 DBI DBN1 DBNL DBT DCLRE1A DCN DCTN2 DCXR DDAH2 DDX1 DDX39B DECR1 DES DGLUCY DIABLO DKK3 DLAT DLD DLL1 DLST DMD DNAH6 DNAJA2 DNAJA3 DNAJC1 DNM1L DNM2 DNPH1 DNTTIP2 DOCK1 DPP10 DPT DPY30 DPYSL2 DPYSL3 DROSHA DSG2 DSP DSTN DTNA DTYMK DUSP3 DYNC1H1 DYNC1I2 DYNC1LI1 DYNLL2 DYNLRB1 DYRK4 DYSF ECH1 ECHS1 ECI1 ECI2 EEF1A2 EEF1B2 EEF1D EEF1G EEF2 EFEMP1 EHD1 EHD2 EHD4 EIF1AX EIF1B EIF3F EIF4B EIF4H EIF5 EIF5A ELOC EMILIN1 EMILIN3 ENAH ENG ENO1 ENO2 ENO3 ENSA ENTPD4 ENTPD5 EPB41L2 EPCIP EPDR1 EPHX1 ERH ERLIN2 ERO1A ERP29 ERP44 ESCO2 ESD ESYT1 ETFA ETFB ETFDH EZR F13A1 F2 F9 FABP3 FABP5 FAHD1 FAM162A FAU FBLN1 FBLN2 FBLN5 FBN1 FDPS FERMT2 FGA FGB FGG FH FHL1 FHL2 FIS1 FITM2 FKBP2 FLNA FLNC FMOD FN1 FNDC3A FSCN1 FSIP2 FTH1 FTL FUS FXN GAA GANAB GAPDH GBE1 GC GCDH GCSH GDI1 GDI2 GGT5 GJA1 GLIPR2 GLO1 GLOD4 GLRX GLUD1 GNA11 GNAI2 GNAO1 GNAS GNB2 GNG12 GOLGA6L6 GOLIM4 GOT1 GOT2 GPD1L GPI GPR179 GPX1 GPX3 GRB2 GRHPR GRPEL1 GSG1 GSN GSR GSS GSTM3 GSTO1 GSTP1 GTPBP3 GYG1 GYS1 H1-0 H1-3 H2AC4 H2AC8 H2AZ1 H2BC14 H3-4 H3C1 H4C1 H4C13 H4C2 H4C3 H4C4 H4C5 H4C6 HADH HADHA HADHB HAGH HBA1 HBB HBD HCLS1 HDGF HDGFL3 HDHD2 HEBP1 HEBP2 HHATL HIBADH HIBCH HIGD1A HINT1 HINT2 HK1 HLA-DRA HMGB1 HNRNPA0 HNRNPA1 HNRNPA2B1 HNRNPA3 HNRNPAB HNRNPC HNRNPD HNRNPH3 HNRNPK HNRNPL HNRNPM HNRNPU HP HP1BP3 HPRT1 HPX HRC HRG HSD17B10 HSD17B4 HSD17B8 HSDL2 HSP90AA1 HSP90AB1 HSPA2 HSPA4 HSPA5 HSPA8 HSPA9 HSPB1 HSPB3 HSPB6 HSPB7 HSPD1 HSPG2 HTR3D HYOU1 IDH1 IDH2 IDH3A IDH3B IDH3G IFNA2 IFT52 IFT81 ILK IMMT IMPA1 IQGAP1 ISOC1 ISOC2 ITGA7 ITIH1 ITIH2 ITIH4 ITLN1 IVD JCHAIN JPH2 JUP KAT6B KCNK2 KCTD12 KGD4 KHDRBS1 KIF12 KIF5A KNG1 KPNA4 KPNB1 KRT18 KRT19 KRT2 KRT5 KRT8 KRT9 LAMA2 LAMA4 LAMA5 LAMB1 LAMB2 LAMC1 LAMTOR1 LANCL1 LAP3 LASP1 LBP LDB3 LDHA LETM1 LGALS1 LGALS3 LGALS3BP LHPP LILRA3 LIMS1 LMAN1 LMAN2 LMNA LMNB2 LONP1 LPP LRG1 LRP1 LRPAP1 LRPPRC LRR1 LRRC4B LSM8 LTA4H LTBP2 LTBP4 LTF LUM LXN LYPLAL1 LYRM7 LYZ MACROD1 MACROH2A1 MANF MAOA MAOB MAP1B MAP1LC3B MAP1LC3B2 MAP4 MAPRE1 MARCKS MARK1 MATN2 MCAM MCCC1 MCCC2 MCEE MDH1 MDH2 ME1 ME2 ME3 MECP2 MFAP4 MFAP5 MFN2 MGAM2 MGST3 MIF MKRN2 MLIP MLYCD MPC1 MPC2 MPST MRPL12 MRPL50 MRPL52 MRPS23 MSANTD4 MSN MSRA MSRB2 MTAP MTCH2 MTHFD1 MTX2 MVP MXRA7 MYADM MYBPC3 MYBPHL MYH1 MYH10 MYH11 MYH6 MYH7 MYH9 MYL12A MYL2 MYL3 MYL4 MYL6 MYL7 MYL9 MYLK3 MYO1C MYO1H MYOM1 MYOM2 MYOM3 MYOZ1 MYOZ2 NACA NAMPT NANS NAP1L1 NAP1L4 NAPA NARS1 NAXE NCAM1 NDRG1 NDUFA10 NDUFA11 NDUFA13 NDUFA2 NDUFA5 NDUFA6 NDUFA7 NDUFA8 NDUFA9 NDUFAB1 NDUFAF2 NDUFAF3 NDUFB1 NDUFB10 NDUFB11 NDUFB2 NDUFB3 NDUFB4 NDUFB5 NDUFB6 NDUFB8 NDUFB9 NDUFS1 NDUFS2 NDUFS3 NDUFS4 NDUFS5 NDUFS6 NDUFS7 NDUFS8 NDUFV1 NDUFV2 NEBL NENF NES NEXN NFAT5 NHLRC2 NIBAN1 NIBAN3 NID1 NID2 NIPSNAP1 NIPSNAP2 NIPSNAP3A NIPSNAP3B NIT2 NNT NOL3 NONO NPEPPS NPM1 NPPA NSD2 NSFL1C NT5C NUCB1 NUCLEOLIN NUDT12 NUP43 NUTF2 OBSCN OCIAD1 OGDH OGN OLA1 OLFML1 OPA1 OPA3 OR4K15 OR8J3 ORM1 OSBPL7 OXCT1 P4HB PA2G4 PABPC4 PACSIN2 PACSIN3 PAFAH1B1 PAFAH1B2 PALLD PALMD PAM PAQR8 PARD3 PARK7 PARP14 PARVA PATJ PCBD1 PCBD2 PCBP1 PCBP2 PCCA PCCB PCDH15 PCMT1 PCYOX1 PDCD10 PDCD5 PDCD6 PDCD6IP PDE5A PDHA1 PDHB PDHX PDIA3 PDIA4 PDIA6 PDLIM1 PDLIM3 PDLIM5 PDP1 PDXK PEA15 PEBP1 PEPD PFDN2 PFDN5 PFDN6 PFKL PFKM PFKP PFN1 PFN2 PGAM1 PGAM2 PGAP4 PGD PGK1 PGLS PGLYRP2 PGM1 PGM2 PGM5 PGRMC2 PHB1 PHB2 PHPT1 PI16 PIEZO2 PIK3R1 PIN1 PITHD1 PKM PKP2 PLEC PLEKHA2 PLG PLIN3 PLIN4 PLN PLP2 PLS3 PLXDC2 PNPO PON1 POSTN PPA1 PPA2 PPIB PPIF PPP1CB PPP1R12A PPP1R12B PPP1R14B PPP1R14C PPP1R7 PPP2R1A PPP5C PPT1 PRDM5 PRDX1 PRDX2 PRDX3 PRDX4 PRDX5 PRDX6 PRELP PRKAA2 PRKACB PRKAG2 PRKAR1A PRKAR2A PRKAR2B PRKCSH PRPH PRR14L PSAP PSMA1 PSMA2 PSMA3 PSMA4 PSMA5 PSMA6 PSMA7 PSMB1 PSMB2 PSMB3 PSMB4 PSMB5 PSMB6 PSMC1 PSMC2 PSMC3 PSMC4 PSMC5 PSMC6 PSMD11 PSMD14 PSMD2 PSME1 PSME2 PTER PTGDS PTGES2 PTGIS PTGR2 PTPN1 PTPRB PUDP PURA PYGB PYGM QDPR RAB10 RAB11B RAB14 RAB2A RAB7A RACK1 RAD23B RALA RAN RANBP1 RAP1A RAPGEF4 RAPH1 RARA RARB RBBP7 RBM3 RBM8A RBP4 RCN1 RDX REEP5 RETN REXO2 RGL2 RHOA RIDA RNH1 RPAP1 RPL10 RPL10A RPL12 RPL13 RPL14 RPL15 RPL18 RPL19 RPL22 RPL23A RPL24 RPL27 RPL28 RPL29 RPL3 RPL35 RPL38 RPL39 RPL4 RPL5 RPL7 RPL7A RPL9 RPLP2 RPN1 RPS14 RPS15A RPS17 RPS18 RPS19 RPS2 RPS20 RPS21 RPS23 RPS24 RPS28 RPS3 RPS3A RPS4X RPS5 RPS7 RPS8 RPS9 RPSA RRAS RRAS2 RRBP1 RSU1 RTCB RTN4 RTRAF RUVBL1 RYR2 S100A1 S100A10 S100A13 S100A4 S100A6 SACK1H SAMM50 SAR1B SBNO1 SCARB2 SCCPDH SCO1 SCP2 SCRN1 SCRN2 SDCBP SDHA SDHB SDHC SDHD SDR39U1 SELENBP1 SERPINA1 SERPINA3 SERPINA4 SERPINA6 SERPINA7 SERPINB1 SERPINB6 SERPINB9 SERPINC1 SERPIND1 SERPINF1 SERPINF2 SERPING1 SERPINH1 SET SFPQ SFXN1 SGCA SGCB SGCD SGCE SGCG SH3BGRL SH3BGRL2 SH3BGRL3 SIAE SIRT3 SIRT5 SKP1 SLBP SLC10A4 SLC25A11 SLC25A12 SLC25A20 SLC25A24 SLC25A3 SLC25A37 SLC25A4 SLC2A4 SLC4A1 SLC8A1 SLMAP SMPX SMYD1 SNCG SNRPD1 SNRPD3 SNTA1 SNTB2 SNX3 SOD1 SOD2 SOD3 SORBS1 SORBS2 SORD SPAG9 SPHKAP SPON1 SPR SPRYD4 SPTAN1 SPTB SPTBN1 SRI SRL SRP14 SRSF1 SRSF2 SRSF3 SRSF7 SSBP1 SSC4D SSC5D SSR1 SSR4 STIP1 STOM STOML1 STOML2 STRAP STT3B STX7 STXBP2 SUB1 SUCLA2 SUCLG1 SUCLG2 SULT1A2 SUMO3 SUOX SURF4 SYNCRIP SYNM SYNPO SYNPO2L SYPL1 TACO1 TAF15 TAGLN TAGLN2 TALDO1 TARDBP TBC1D4 TBCB TCAP TCHHL1 TCP1 TF TFAM TFG TGFBI TGM2 TIMCC TIMM10 TIMM13 TIMM50 TIMM8A TIMP3 TINAGL1 TJP1 TKT TLN1 TLN2 TMED10 TMED9 TMEM126A TMEM263 TMEM43 TMIGD1 TMLHE TMOD1 TMOD3 TMPRSS11E TMSB10 TMSB4X TMT1B TNNC1 TNNI3 TNNT2 TNS1 TNXB TOM1 TOM1L2 TOMM22 TOMM40 TOMM70 TOR1AIP1 TPD52L2 TPI1 TPM1 TPM2 TPM3 TPM4 TPP1 TPPP TPPP3 TPT1 TRA2B TRIM28 TST TTN TTR TUBA4A TUBA8 TUBB TUBB2B TUBB4B TUBB6 TXLNB TXN TXN2 TXNDC12 TXNDC17 TXNL1 TXNRD1 U2AF2 UBA1 UBE2D2 UBE2L3 UBE2N UBQLN2 UBR4 UBXN6 UCHL1 UCHL3 UGGT1 UGP2 UQCR10 UQCRB UQCRC1 UQCRC2 UQCRFS1 UQCRH UQCRQ USO1 USP14 USP5 VAMP3 VAPA VAPB VAT1 VCAN VCL VCP VDAC1 VDAC2 VDAC3 VIM VPS13A VPS29 VPS33A VPS35 VPS35L VTN VWF WARS1 WASHC2C WDR1 WFS1 XIRP1 XIRP2 XRCC5 XRCC6 YBX1 YBX3 YWHAB YWHAE YWHAG YWHAH YWHAQ YWHAZ ZAR1 ZBTB14 ZBTB34 ZC3H15 ZDHHC19 ZHX3 ZMAT3 ZMYND10 ZNF480 ZNF799 ZYX
Column: 41467_2022_27953_MOESM4_ESM.xlsx-FigS4ab_AFHRI_mRNA_protein_corr-Gene

Genes (1414): A1BG A2M AAMDC ABCC9 ABHD10 ABHD11 ABHD14B ABI3BP ABL2 ABLIM1 ACAA1 ACAA2 ACAD10 ACADM ACADS ACADSB ACADVL ACAT1 ACO1 ACO2 ACOT13 ACOT2 ACOT9 ACP1 ACSBG2 ACSF2 ACSL1 ACTG1 ACTN1 ACTN2 ACTN4 ACTR1B ACTR2 ACTR3 ACYP2 ADA ADD1 ADD3 ADH1B ADH5 ADI1 ADIPOQ ADIRF ADK ADPRHL1 AEBP1 AFG3L2 AFM AGL AGRN AGT AHCY AHNAK AHSG AIFM1 AK1 AK2 AK3 AK4 AKAP12 AKR1A1 AKR1B1 AKR1C3 AKR7A2 ALAD ALB ALDH1A1 ALDH1A2 ALDH2 ALDH4A1 ALDH5A1 ALDH6A1 ALDH7A1 ALDH9A1 ALDOA ALDOC ALYREF AMBP ANAPC5 ANK2 ANK3 ANKRD1 ANKS6 ANP32B ANXA1 ANXA11 ANXA2 ANXA3 ANXA4 ANXA5 ANXA6 ANXA7 AOC3 AP2A1 APCS API5 APOA1 APOA2 APOA4 APOBEC2 APOC1 APOC2 APOC3 APOD APOE APOH APOO APOOL AQP1 ARF1 ARF4 ARHGAP1 ARHGAP12 ARHGAP26 ARHGDIA ARHGDIB ARID4A ARL1 ARL6IP5 ARL8B ARPC2 ARPC3 ARPC4 ARPC5 ARPC5L ASAH1 ASCC3 ASPN ATAD1 ATAD3A ATL3 ATP1A1 ATP1A3 ATP1B1 ATP2A2 ATP2B4 ATP5F1A ATP5F1B ATP5F1C ATP5F1D ATP5IF1 ATP5ME ATP5MF ATP5MG ATP5MJ ATP5PB ATP5PD ATP5PF ATP5PO ATP6V0C ATPAF2 AZGP1 B2M BAG3 BANF1 BASP1 BCAM BCAP29 BCAP31 BCAS1 BCAT2 BCKDHA BCL11B BDH1 BFSP2 BGN BLVRA BLVRB BMP10 BPGM BSG BTF3 BTN1A1 C1QB C1QBP C1QC C1R C2 C3 C4B C4BPA C4B_2 C4orf50 C5 C6 C7 C8A C8B C8G C8orf34 C9 CA1 CA2 CA3 CACNA2D1 CACTIN CALD1 CALM1 CALR CAMK2D CAND1 CANX CAP1 CAP2 CAPN1 CAPN2 CAPNS1 CAPRIN1 CAPRIN2 CAPZA1 CAPZA2 CAPZB CASP12 CASQ2 CAST CAT CAV1 CAVIN1 CAVIN2 CAVIN3 CAVIN4 CBR1 CBR4 CCDC8 CCL2 CCT2 CCT3 CCT4 CCT5 CCT6A CCT7 CCT8 CD109 CD34 CD36 CD44 CD59 CD63 CD81 CD93 CDC37 CDC42 CDC5L CDH13 CDH2 CDIPT CDK5RAP2 CDK5RAP3 CDS2 CDV3 CEP192 CEP70 CES1 CETN2 CFB CFH CFI CFL1 CFL2 CHCHD2 CHCHD3 CHD6 CHMP4B CIRBP CISD1 CKAP4 CKB CKM CKMT2 CLCC1 CLEC20A CLEC3B CLIC1 CLIC4 CLTA CLTB CLTC CLU CMPK1 CNDP2 CNN1 CNN3 CNPY2 COA4 COL14A1 COL15A1 COL18A1 COL1A1 COL1A2 COL3A1 COL4A1 COL4A2 COL5A3 COL6A1 COL6A2 COL6A3 COL6A6 COL8A1 COPE COPS2 COQ3 COQ5 COQ6 COQ7 COQ8A COQ9 CORO1B COTL1 COX4I1 COX5A COX5B COX6C COX7A1 COX7A2 COX7A2L COXFA4 CP CPA3 CPNE6 CPT1B CPT2 CRAT CRIP2 CRK CRYAB CRYM CRYZ CS CSDC2 CSRP1 CSRP3 CSTB CTNNA1 CTNNB1 CTSB CTSD CTSG CTSZ CUTA CYB5A CYB5B CYB5R1 CYB5R3 CYC1 CYCS CYGB CZIB DAG1 DAZAP1 DBI DBN1 DBNL DBT DCLRE1A DCN DCTN2 DCXR DDAH2 DDOST DDT DDX1 DDX39B DECR1 DES DGLUCY DIABLO DKK3 DLAT DLD DLL1 DLST DMD DNAH6 DNAJA2 DNAJA3 DNAJC1 DNM1L DNM2 DNPH1 DNTTIP2 DOCK1 DPP10 DPT DPY30 DPYSL2 DPYSL3 DROSHA DSG2 DSP DSTN DTNA DTYMK DUSP3 DYNC1H1 DYNC1I2 DYNC1LI1 DYNLL2 DYNLRB1 DYRK4 DYSF ECH1 ECHS1 ECI1 ECI2 EEF1A2 EEF1B2 EEF1D EEF1G EEF2 EFEMP1 EHD1 EHD2 EHD4 EIF1AX EIF1B EIF3F EIF4B EIF4H EIF5 EIF5A ELOC EMILIN1 EMILIN3 ENAH ENG ENO1 ENO2 ENO3 ENSA ENTPD4 ENTPD5 EPB41L2 EPCIP EPDR1 EPHX1 ERH ERLIN2 ERO1A ERP29 ERP44 ESCO2 ESD ESYT1 ETFA ETFB ETFDH EZR F13A1 F2 F9 FABP3 FABP5 FAHD1 FAM162A FAU FBLN1 FBLN2 FBLN5 FBN1 FDPS FERMT2 FGA FGB FGG FH FHL1 FHL2 FIS1 FITM2 FKBP1A FKBP2 FKBP5 FLNA FLNC FMOD FN1 FNDC3A FSCN1 FSIP2 FTH1 FTL FUS FXN GAA GANAB GAPDH GATD3 GBE1 GC GCDH GCSH GDI1 GDI2 GGT5 GJA1 GLIPR2 GLO1 GLOD4 GLRX GLUD1 GNA11 GNAI2 GNAO1 GNAS GNB2 GNG12 GOLGA6L22 GOLGA6L6 GOLIM4 GOT1 GOT2 GPD1L GPI GPNMB GPR179 GPX1 GPX3 GRB2 GRHPR GRPEL1 GSG1 GSN GSR GSS GSTK1 GSTM2 GSTM3 GSTO1 GSTP1 GSTT2 GSTT2B GTPBP3 GYG1 GYS1 H1-0 H1-3 H2AC4 H2AC8 H2AZ1 H2BC14 H3-4 H3C1 H4C1 H4C11 H4C12 H4C13 H4C14 H4C15 H4C16 H4C2 H4C3 H4C4 H4C5 H4C6 H4C8 H4C9 HADH HADHA HADHB HAGH HBA1 HBA2 HBB HBD HCLS1 HDGF HDGFL3 HDHD2 HEBP1 HEBP2 HHATL HIBADH HIBCH HIGD1A HINT1 HINT2 HK1 HLA-DRA HMGB1 HNRNPA0 HNRNPA1 HNRNPA2B1 HNRNPA3 HNRNPAB HNRNPC HNRNPD HNRNPH3 HNRNPK HNRNPL HNRNPM HNRNPU HP HP1BP3 HPRT1 HPX HRC HRG HSD17B10 HSD17B4 HSD17B8 HSDL2 HSP90AA1 HSP90AB1 HSP90B1 HSPA1A HSPA2 HSPA4 HSPA5 HSPA8 HSPA9 HSPB1 HSPB2 HSPB3 HSPB6 HSPB7 HSPB8 HSPD1 HSPE1 HSPG2 HTR3D HYOU1 IDH1 IDH2 IDH3A IDH3B IDH3G IFNA2 IFT52 IFT81 ILK IMMT IMPA1 IQGAP1 ISOC1 ISOC2 ITGA7 ITGB1 ITIH1 ITIH2 ITIH4 ITLN1 IVD JCHAIN JPH2 JUP KAT6B KCNK2 KCTD12 KGD4 KHDRBS1 KIF12 KIF5A KNG1 KPNA4 KPNB1 KRT18 KRT19 KRT2 KRT5 KRT8 KRT9 LAMA2 LAMA4 LAMA5 LAMB1 LAMB2 LAMC1 LAMP2 LAMTOR1 LANCL1 LAP3 LASP1 LBP LDB3 LDHA LDHB LETM1 LGALS1 LGALS3 LGALS3BP LHPP LILRA3 LIMS1 LMAN1 LMAN2 LMNA LMNB2 LONP1 LPP LRG1 LRP1 LRPAP1 LRPPRC LRR1 LRRC4B LSM8 LTA4H LTBP2 LTBP4 LTF LUM LXN LYPLAL1 LYRM7 LYZ MACROD1 MACROH2A1 MANF MAOA MAOB MAP1B MAP1LC3B MAP1LC3B2 MAP4 MAPRE1 MARCKS MARK1 MATN2 MATR3 MB MCAM MCCC1 MCCC2 MCEE MDH1 MDH2 ME1 ME2 ME3 MECP2 MFAP4 MFAP5 MFN2 MGAM2 MGST3 MICOS13 MIF MKRN2 MLIP MLYCD MPC1 MPC2 MPST MRPL12 MRPL50 MRPL52 MRPS23 MSANTD4 MSN MSRA MSRB2 MT-ATP8 MT-CO1 MT-CO2 MT-CYB MT-ND1 MT-ND2 MT-ND4 MT-ND5 MTAP MTCH2 MTHFD1 MTPN MTX2 MVP MXRA7 MYADM MYBPC3 MYBPHL MYH1 MYH10 MYH11 MYH6 MYH7 MYH9 MYL12A MYL2 MYL3 MYL4 MYL6 MYL7 MYL9 MYLK3 MYO1C MYO1H MYOM1 MYOM2 MYOM3 MYOZ1 MYOZ2 NACA NAMPT NANS NAP1L1 NAP1L4 NAPA NARS1 NAXE NCAM1 NDRG1 NDRG2 NDUFA10 NDUFA11 NDUFA12 NDUFA13 NDUFA2 NDUFA3 NDUFA5 NDUFA6 NDUFA7 NDUFA8 NDUFA9 NDUFAB1 NDUFAF2 NDUFAF3 NDUFB1 NDUFB10 NDUFB11 NDUFB2 NDUFB3 NDUFB4 NDUFB5 NDUFB6 NDUFB8 NDUFB9 NDUFC2 NDUFS1 NDUFS2 NDUFS3 NDUFS4 NDUFS5 NDUFS6 NDUFS7 NDUFS8 NDUFV1 NDUFV2 NDUFV3 NEBL NEDD8 NENF NES NEXN NFAT5 NHLRC2 NIBAN1 NIBAN3 NID1 NID2 NIPSNAP1 NIPSNAP2 NIPSNAP3A NIPSNAP3B NIT2 NME1 NME2 NNT NOL3 NONO NPEPPS NPM1 NPPA NSD2 NSFL1C NT5C NUBPL NUCB1 NUCB2 NUCLEOLIN NUDT12 NUP43 NUTF2 OBSCN OCIAD1 OGDH OGN OLA1 OLFML1 OPA1 OPA3 OR4K15 OR8J3 ORM1 ORM2 OSBPL7 OTUB1 OXCT1 P4HB PA2G4 PABPC4 PACSIN2 PACSIN3 PAFAH1B1 PAFAH1B2 PALLD PALM2AKAP2 PALMD PAM PAQR8 PARD3 PARK7 PARP14 PARVA PATJ PCBD1 PCBD2 PCBP1 PCBP2 PCCA PCCB PCDH15 PCMT1 PCYOX1 PDCD10 PDCD5 PDCD6 PDCD6IP PDE5A PDHA1 PDHB PDHX PDIA3 PDIA4 PDIA6 PDLIM1 PDLIM3 PDLIM5 PDP1 PDXK PEA15 PEBP1 PEPD PFDN2 PFDN5 PFDN6 PFKL PFKM PFKP PFN1 PFN2 PGAM1 PGAM2 PGAP4 PGD PGK1 PGLS PGLYRP2 PGM1 PGM2 PGM5 PGRMC2 PHB1 PHB2 PHPT1 PI16 PIEZO2 PIK3R1 PIN1 PITHD1 PKM PKP2 PLEC PLEKHA2 PLG PLIN3 PLIN4 PLN PLP2 PLS3 PLXDC2 PNPO POFUT1 PON1 POSTN PPA1 PPA2 PPIA PPIB PPIF PPP1CB PPP1R12A PPP1R12B PPP1R14B PPP1R14C PPP1R7 PPP2CA PPP2R1A PPP5C PPT1 PRDM5 PRDX1 PRDX2 PRDX3 PRDX4 PRDX5 PRDX6 PRELP PRKAA2 PRKACB PRKAG2 PRKAR1A PRKAR2A PRKAR2B PRKCSH PRPH PRR14L PSAP PSMA1 PSMA2 PSMA3 PSMA4 PSMA5 PSMA6 PSMA7 PSMB1 PSMB2 PSMB3 PSMB4 PSMB5 PSMB6 PSMC1 PSMC2 PSMC3 PSMC4 PSMC5 PSMC6 PSMD11 PSMD14 PSMD2 PSME1 PSME2 PTER PTGDS PTGES2 PTGIS PTGR2 PTPN1 PTPRB PUDP PURA PYGB PYGM QDPR RAB10 RAB11B RAB14 RAB2A RAB7A RACK1 RAD23B RALA RAN RANBP1 RAP1A RAPGEF4 RAPH1 RARA RARB RBBP7 RBM3 RBM8A RBP4 RCN1 RDX REEP5 RETN REXO2 RGL2 RHOA RIDA RNH1 RPAP1 RPL10 RPL10A RPL12 RPL13 RPL13A RPL14 RPL15 RPL18 RPL19 RPL21 RPL22 RPL23A RPL24 RPL27 RPL28 RPL29 RPL3 RPL31 RPL35 RPL38 RPL39 RPL4 RPL5 RPL6 RPL7 RPL7A RPL9 RPLP2 RPN1 RPN2 RPS12 RPS14 RPS15A RPS17 RPS18 RPS19 RPS2 RPS20 RPS21 RPS23 RPS24 RPS25 RPS28 RPS3 RPS3A RPS4X RPS5 RPS7 RPS8 RPS9 RPSA RRAS RRAS2 RRBP1 RSU1 RTCB RTN4 RTRAF RUVBL1 RYR2 S100A1 S100A10 S100A11 S100A13 S100A4 S100A6 SACK1H SAMM50 SAR1B SBNO1 SCARB2 SCCPDH SCO1 SCP2 SCRN1 SCRN2 SDCBP SDHA SDHB SDHC SDHD SDR39U1 SEC22B SELENBP1 SERPINA1 SERPINA3 SERPINA4 SERPINA6 SERPINA7 SERPINB1 SERPINB6 SERPINB9 SERPINC1 SERPIND1 SERPINF1 SERPINF2 SERPING1 SERPINH1 SET SETSIP SFPQ SFXN1 SGCA SGCB SGCD SGCE SGCG SH3BGRL SH3BGRL2 SH3BGRL3 SIAE SIRT3 SIRT5 SKP1 SLBP SLC10A4 SLC25A11 SLC25A12 SLC25A20 SLC25A24 SLC25A3 SLC25A37 SLC25A4 SLC2A4 SLC4A1 SLC8A1 SLIRP SLMAP SMPX SMYD1 SNCG SNRPD1 SNRPD3 SNTA1 SNTB2 SNX3 SOD1 SOD2 SOD3 SORBS1 SORBS2 SORD SPAG9 SPHKAP SPON1 SPR SPRYD4 SPTAN1 SPTB SPTBN1 SRI SRL SRP14 SRSF1 SRSF2 SRSF3 SRSF7 SSBP1 SSC4D SSC5D SSPN SSR1 SSR4 STBD1 STIP1 STOM STOML1 STOML2 STRAP STT3B STX7 STXBP2 SUB1 SUCLA2 SUCLG1 SUCLG2 SULT1A2 SULT1A3 SUMO3 SUOX SURF4 SYNCRIP SYNM SYNPO SYNPO2L SYPL1 TACO1 TAF15 TAGLN TAGLN2 TALDO1 TARDBP TAX1BP3 TBC1D4 TBCA TBCB TCAP TCHHL1 TCP1 TF TFAM TFG TGFBI TGM2 TIMCC TIMM10 TIMM13 TIMM50 TIMM8A TIMP3 TINAGL1 TJP1 TKT TLN1 TLN2 TMED10 TMED9 TMEM126A TMEM256 TMEM263 TMEM43 TMIGD1 TMLHE TMOD1 TMOD3 TMPRSS11E TMSB10 TMSB4X TMT1B TNNC1 TNNI1 TNNI3 TNNT2 TNS1 TNXB TOLLIP TOM1 TOM1L2 TOMM22 TOMM40 TOMM70 TOR1AIP1 TPD52L2 TPI1 TPM1 TPM2 TPM3 TPM4 TPP1 TPPP TPPP3 TPT1 TRA2B TRIM28 TSNAX TST TTN TTR TUBA4A TUBA8 TUBB TUBB2B TUBB4B TUBB6 TUFM TXLNB TXN TXN2 TXNDC12 TXNDC17 TXNDC5 TXNL1 TXNRD1 U2AF2 UBA1 UBC UBE2D2 UBE2L3 UBE2N UBE2V1 UBQLN2 UBR4 UBXN6 UCHL1 UCHL3 UGGT1 UGP2 UQCR10 UQCRB UQCRC1 UQCRC2 UQCRFS1 UQCRH UQCRQ USO1 USP14 USP5 VAMP3 VAPA VAPB VAT1 VCAN VCL VCP VDAC1 VDAC2 VDAC3 VIM VPS13A VPS29 VPS33A VPS35 VPS35L VTN VWF WARS1 WASHC2A WASHC2C WDR1 WFS1 XIRP1 XIRP2 XRCC5 XRCC6 YBX1 YBX3 YWHAB YWHAE YWHAG YWHAH YWHAQ YWHAZ ZAR1 ZBTB14 ZBTB34 ZC3H15 ZDHHC19 ZHX3 ZMAT3 ZMYND10 ZNF480 ZNF799 ZYX
Column: 41467_2022_27953_MOESM4_ESM.xlsx-TableS8_pQTS_ranking-Protein

Genes (828): A1BG AAMDC ABCC9 ABHD10 ABHD11 ABHD14B ABL2 ACAA2 ACAD10 ACADS ACADSB ACADVL ACO1 ACO2 ACOT13 ACP1 ACSF2 ACSL1 ACTG1 ACTN4 ACTR3 ACYP2 ADD1 ADD3 ADH5 ADI1 ADIPOQ ADIRF ADK ADPRHL1 AFG3L2 AGL AHCY AHNAK AHSG AIFM1 AK1 AK3 AK4 AKAP12 AKR1A1 AKR1C3 AKR7A2 ALAD ALDH2 ALDH6A1 ALDOA ALYREF ANAPC5 ANKRD1 ANP32B ANXA11 ANXA2 ANXA3 ANXA4 ANXA5 ANXA6 ANXA7 AOC3 AP2A1 APOA1 APOA2 APOA4 APOBEC2 APOC1 APOC3 APOE APOO AQP1 ARF1 ARF4 ARHGAP1 ARHGAP12 ARHGAP26 ARHGDIA ARID4A ARPC3 ARPC5 ARPC5L ASAH1 ATL3 ATP1B1 ATP2A2 ATP2B4 ATP6V0C ATPAF2 AZGP1 B2M BAG3 BANF1 BCAM BCAP29 BCAT2 BCKDHA BLVRA BLVRB BPGM BSG BTF3 C1QC C1R C3 C4BPA C8G C8orf34 CA2 CALR CAND1 CANX CAP1 CAP2 CAPN2 CAPNS1 CAPRIN1 CAPZA1 CAPZB CASQ2 CAST CAT CAV1 CCDC8 CCT2 CCT3 CCT5 CCT7 CCT8 CD109 CD34 CD36 CD59 CD63 CD81 CDC37 CDC42 CDIPT CDK5RAP2 CDK5RAP3 CDV3 CEP192 CEP70 CFH CFL1 CFL2 CHCHD2 CHD6 CHMP4B CIRBP CKM CKMT2 CLCC1 CLEC3B CLTC CMPK1 CNDP2 CNN1 CNPY2 COL18A1 COL1A1 COL4A1 COL4A2 COL6A1 COPE COQ5 COQ6 COQ7 CORO1B COTL1 COX4I1 COX5A COX7A1 COX7A2 CPNE6 CPT2 CRIP2 CRK CRYAB CRYZ CS CSDC2 CSRP1 CSRP3 CTNNA1 CTSB CYB5A CYB5B CYB5R1 CYB5R3 CYC1 CYGB DAG1 DAZAP1 DBN1 DBNL DBT DCLRE1A DCTN2 DCXR DDX1 DES DIABLO DKK3 DLAT DLD DLST DNAJA3 DNAJC1 DNM2 DNTTIP2 DPYSL2 DSG2 DSP DTNA DTYMK DUSP3 DYNC1H1 DYNC1I2 DYNC1LI1 DYNLL2 DYNLRB1 DYSF ECH1 ECI1 EEF1B2 EEF1D EEF1G EEF2 EHD1 EHD2 EHD4 EIF1B EIF4B EIF5 EIF5A EMILIN1 EMILIN3 ENG ENO2 ENO3 ENSA ENTPD4 ENTPD5 EPDR1 ERH ERO1A ERP29 ERP44 ESYT1 ETFB EZR F2 FABP3 FAHD1 FAM162A FAU FBLN5 FDPS FHL1 FHL2 FITM2 FKBP2 FLNC FMOD FNDC3A FSCN1 FTH1 FTL FUS FXN GAA GANAB GAPDH GCDH GCSH GDI1 GDI2 GLIPR2 GLO1 GLOD4 GLUD1 GNAI2 GNAS GNB2 GOT1 GOT2 GPI GPX1 GPX3 GRB2 GRPEL1 GSG1 GSN GSR GSS GSTM3 GSTO1 GTPBP3 GYG1 GYS1 H1-0 H1-3 H2AC4 H2AC8 H2AZ1 H3-4 H3C1 H4C1 H4C13 H4C3 H4C4 H4C5 H4C6 HADH HADHA HADHB HAGH HBB HCLS1 HDGF HEBP1 HEBP2 HHATL HIBADH HIBCH HIGD1A HINT2 HMGB1 HNRNPA0 HNRNPA1 HNRNPA2B1 HNRNPA3 HNRNPAB HNRNPC HNRNPD HNRNPH3 HNRNPK HNRNPL HNRNPU HP1BP3 HPX HRC HSD17B10 HSD17B4 HSP90AA1 HSP90AB1 HSPA2 HSPA4 HSPA5 HSPA8 HSPA9 HSPB6 HSPB7 HSPD1 HTR3D IDH1 IDH2 IDH3A IFT81 ILK IMMT IQGAP1 ISOC1 ISOC2 ITGA7 ITLN1 IVD JPH2 JUP KAT6B KCTD12 KGD4 KHDRBS1 KIF5A KPNB1 KRT18 KRT8 LAMA5 LAMB2 LAMC1 LAP3 LASP1 LBP LDB3 LDHA LETM1 LHPP LIMS1 LMAN2 LMNA LMNB2 LONP1 LPP LRG1 LRP1 LRR1 LRRC4B LTBP4 LTF LYPLAL1 LYRM7 MACROD1 MACROH2A1 MANF MAP1B MAP1LC3B MARK1 MATN2 MCCC1 MCEE MDH1 MDH2 ME1 ME3 MECP2 MFAP4 MFAP5 MFN2 MGST3 MKRN2 MPC1 MPC2 MPST MRPL12 MRPL50 MRPS23 MTCH2 MTHFD1 MVP MXRA7 MYADM MYBPC3 MYBPHL MYH6 MYH7 MYH9 MYL12A MYL2 MYL3 MYL4 MYL6 MYL7 MYL9 MYLK3 MYO1C MYO1H MYOM1 MYOM2 MYOM3 MYOZ1 NACA NAMPT NAP1L1 NARS1 NAXE NDUFA11 NDUFA13 NDUFA2 NDUFA5 NDUFA6 NDUFA7 NDUFA8 NDUFA9 NDUFAB1 NDUFAF3 NDUFB1 NDUFB11 NDUFB2 NDUFB3 NDUFB4 NDUFB5 NDUFB6 NDUFB8 NDUFB9 NDUFS1 NDUFS2 NDUFS3 NDUFS5 NDUFS7 NDUFV1 NDUFV2 NEBL NENF NES NEXN NFAT5 NHLRC2 NID1 NID2 NIPSNAP3A NNT NONO NPM1 NPPA NSFL1C NT5C NUCB1 NUCLEOLIN NUP43 NUTF2 OBSCN OCIAD1 OGDH OPA3 P4HB PA2G4 PABPC4 PACSIN2 PACSIN3 PAFAH1B1 PAFAH1B2 PALLD PAQR8 PARP14 PARVA PATJ PCBD1 PCBD2 PCBP1 PCBP2 PCCB PCMT1 PCYOX1 PDCD10 PDCD6IP PDE5A PDIA4 PDIA6 PDLIM3 PDLIM5 PEBP1 PEPD PFDN2 PFDN5 PFKM PFN1 PFN2 PGAM1 PGAM2 PGAP4 PGD PGM2 PGRMC2 PHB1 PHB2 PHPT1 PI16 PIN1 PITHD1 PKM PKP2 PLEC PLEKHA2 PLIN4 PLS3 PNPO PPA1 PPIB PPIF PPP1R12B PPP1R14B PPP2R1A PPP5C PPT1 PRDM5 PRDX1 PRDX2 PRDX3 PRDX5 PRDX6 PRELP PRKACB PRKAG2 PRKAR1A PRKAR2A PRKCSH PRPH PRR14L PSMA1 PSMA2 PSMA3 PSMA4 PSMA5 PSMA6 PSMA7 PSMB1 PSMB2 PSMB3 PSMB4 PSMB5 PSMB6 PSMC1 PSMC2 PSMC3 PSMC4 PSMC5 PSMD11 PSMD2 PSME1 PSME2 PTGDS PTGES2 PTGIS PTGR2 PTPN1 PURA PYGM QDPR RACK1 RAPGEF4 RARA RBM8A RETN REXO2 RHOA RPAP1 RPL10 RPL10A RPL12 RPL13 RPL14 RPL15 RPL18 RPL19 RPL23A RPL27 RPL28 RPL29 RPL3 RPL35 RPL38 RPL39 RPL4 RPL5 RPL7 RPL7A RPL9 RPLP2 RPS14 RPS19 RPS2 RPS21 RPS28 RPS3 RPS4X RPS5 RPS7 RPS8 RPS9 RPSA RRAS RRAS2 RRBP1 RSU1 RTCB RTN4 RUVBL1 RYR2 S100A1 S100A10 S100A13 S100A4 SAMM50 SAR1B SBNO1 SCARB2 SCCPDH SCP2 SCRN2 SDHB SDHC SDHD SDR39U1 SELENBP1 SERPINA1 SERPINB1 SERPINB6 SERPIND1 SERPINF2 SERPINH1 SET SFPQ SGCA SGCB SGCE SH3BGRL2 SH3BGRL3 SIAE SIRT3 SLC25A11 SLC25A12 SLC25A20 SLC25A24 SLC25A3 SLC25A37 SLC25A4 SLC2A4 SLC4A1 SMPX SMYD1 SNCG SNRPD3 SNTA1 SNTB2 SNX3 SOD2 SOD3 SORBS2 SPAG9 SPR SPRYD4 SPTAN1 SPTB SPTBN1 SRL SRP14 SRSF1 SRSF2 SRSF3 SRSF7 SSC5D SSR1 STIP1 STOML1 STOML2 STRAP STX7 SUB1 SUCLA2 SUMO3 SUOX SURF4 SYNM SYNPO SYNPO2L SYPL1 TACO1 TAF15 TAGLN TAGLN2 TBC1D4 TBCB TCAP TCP1 TFAM TFG TGFBI TIMM10 TIMM13 TIMM8A TIMP3 TINAGL1 TKT TLN1 TLN2 TMED10 TMED9 TMEM43 TMOD1 TMT1B TNNC1 TNNI3 TNNT2 TOM1L2 TOMM22 TOMM40 TOR1AIP1 TPI1 TPM2 TPM3 TPM4 TPPP3 TPT1 TRA2B TRIM28 TST TTR TUBA4A TUBA8 TUBB4B TUBB6 TXLNB TXN2 TXNDC12 TXNDC17 TXNRD1 U2AF2 UBA1 UBE2D2 UBE2N UBR4 UBXN6 UCHL1 UGGT1 UGP2 UQCR10 UQCRC2 UQCRH UQCRQ USO1 USP5 VAPA VAPB VAT1 VCAN VCL VCP VDAC2 VDAC3 VIM VPS29 VPS33A VPS35 VTN WFS1 XIRP1 YBX3 YWHAB YWHAE YWHAH YWHAQ YWHAZ ZAR1 ZBTB14 ZC3H15 ZHX3 ZMAT3 ZMYND10 ZNF480 ZYX
Column: 41467_2022_27953_MOESM4_ESM.xlsx-TableS16_NKX2-5_targets_selecti-Unnamed_0

Paper: PMC8782899 (part 2 of 2)
